Paper: PMC13568491
Source: Rummagene, which extracts columns of genes from supplementary tables. Genes are given as human symbols even where the study used another organism, and not in the table's order.

Column: pcbi.1014749.s006.pdf-3-NCL
Genes (7): TCF7 CTLA4 BATF KLF2 IL2RA CCR7 ANXA1

Column: pcbi.1014749.s006.pdf-3-TNFRSF9
Genes (7): TCF7 GZMA CCR7 IL7R CD69 MT1X SELL

Column: pcbi.1014749.s006.pdf-3-FBLN5
Genes (7): TOP2A CCL21 LYVE1 MKI67 PROX1 SEMA3G CENPF

Column: pcbi.1014749.s006.pdf-3-SLC11A1
Genes (6): EREG CFD FCGR3A NLRP3 IL1RN CLEC9A
